Gene lists read by software from the paper's tables and supplementary files (Rummagene). Names were converted to human gene symbols, whatever the organism studied; row order is not kept.

Genes (6): TAAR2, TAAR9, TAAR6, TAAR1, TAAR8, TAAR5
Column: fphar-09-00680.nxml--Receptor_isoform
Caption: Table **1**  TAAR expression in human leukocyte populationsTAAR1TAAR2TAAR5TAAR6TAAR8TAAR9

Paper: PMC6036138
